Paper: PMC12645002
Gene lists read by software from the paper's tables and supplementary files (Rummagene). Names were converted to human gene symbols, whatever the organism studied; row order is not kept.

Column: ogs-25288.nxml-Table_1-Molecular_mutation
Genes (8): ATRX, BRAF, KIT, NRAS, PTEN, SF3B1, TERT, TP53
